Paper: PMC11391487
Source: Rummagene, which extracts columns of genes from supplementary tables. Genes are given as human symbols even where the study used another organism, and not in the table's order.

Column: Table_6.XLS-celltypetop100-Unnamed_7
Genes (553): KLRB1, COL12A1, SERPINH1, ACTA2, BGN, KRT20, HERPUD1, CD3E, CD24, PPP1R1B, C1S, AEBP1, ICOS, CTSZ, CTSS, RGS1, TMEM176B, ANXA2, TMC5, LILRB2, TMEM176A, COXFA4L3, MYL9, ARHGDIB, IL7R, NOTCH3, RARRES2, FCN1, PLAT, CD14, IGFBP3, CD40, STARD10, RRBP1, ADIRF, CCL4, ITGA6, HYAL2, F2RL3, COL4A1, CYYR1, POU2F2, CCL2, LGALS3BP, SSR4, TSC22D1, KDR, PPP1R14A, FCGR3A, VIM, CFH, GRN, GDF15, BATF, GIMAP4, CD248, FTH1, C3, DSTN, POSTN, INSR, SPON2, UACA, SCML4, ACTG2, TIMP1, CALD1, MUC3A, GIMAP7, LGMN, CYP3A5, NPC2, LAT, DUSP2, RNASE1, COL4A2, CCL5, LAMA4, S100A4, CD83, NAPSA, IFI30, HCK, DSP, STOM, SERPINE1, PLVAP, CSTB, CFD, HMOX1, CAVIN1, ADGRL4, MMP11, MT2A, CRIP2, KLRD1, HLA-DPA1, TMPRSS4, CD19, CD9, GZMK, FCGBP, IFITM1, IFITM3, CCL4L2, C1QC, SELENOM, CD8A, TFF1, HLA-A, DNAJB1, GLUL, NR4A1, DCN, CCN2, CD3D, DKK3, WWTR1, ITM2B, BTK, TIGIT, CD3G, TPM2, SPARCL1, TNFRSF13B, CD8B, TPM4, C1QB, PODXL, FBLN1, CXCL14, BLNK, COL14A1, MT1G, TAGLN, SPP1, EMILIN1, SMIM14, ITM2A, ZFP36, APOD, CAPG, HLA-DRB5, CD34, VCAN, ISLR, CDH5, ENPP2, COL6A3, CXCR6, PHGR1, GMDS, UBE2J1, ICAM1, GPX2, DPEP1, RNF43, RGS5, PPDPF, PRKCH, GPM6B, SFN, PLEK, CYBB, GZMM, AIF1, IGFBP6, PHACTR1, CXCL2, ST6GAL1, ETS1, ARHGAP29, MYH14, FCER2, PLAC9, PIK3IP1, TXN, MS4A7, CTSB, SERPING1, ELF3, JCHAIN, S100A8, SFRP2, AGR2, CPVL, CLDN5, HLA-DPB1, CLDN3, CEACAM5, COL3A1, COL15A1, FLNA, NKG7, POLD4, THBS1, SERPINA1, BANK1, A2M, HSPA6, FXYD3, CRYAB, NRXN1, LMNA, CTSK, TMEM54, CD59, SIRPG, PRF1, PTPRC, LTBP4, AFF3, HLA-DRB1, CALCRL, KRT8, SPINT2, ESAM, DUSP23, CXCL12, BCL2A1, COL1A2, CD96, SNX2, B2M, GPX3, NIBAN3, NNMT, PECAM1, PDZK1IP1, IGSF6, ADAM28, FAM3D, MMP12, HLA-B, NRP1, FYB1, MZB1, MT-ND4, PCOLCE, SYTL3, FXYD1, LAMB1, HLA-DQA2, CAV1, CD79A, WFDC2, FABP5, COL6A2, FCGRT, SH2D2A, FXYD5, CKB, CD6, TGFBR2, FTL, CCL3L1, HCST, COL6A1, MFAP2, IER3, TSPAN1, HSPA8, PDLIM1, ASS1, H1-0, S100B, TRAT1, EDNRA, VWA1, DUSP4, STAG3, CD37, HSPB1, MEF2C, MUC12, BCAM, TIMP3, LCN2, RGCC, EVL, HSPA1A, PLAAT4, SWAP70, CD2, CTHRC1, CSRP2, CD7, APP, RAB31, MS4A1, LYZ, NCF1, SPI1, LOC102723407, SPTBN1, CAMK4, FRZB, SLC12A2, CLU, C5AR1, RALGPS2, SYNGR2, PERP, LCP2, LEPROTL1, CNN3, CXCL1, S100A9, PMP22, RGS10, SELPLG, CTSD, EPCAM, CLDN4, HSPG2, CTSL, S100A11, FKBP1A, EREG, GZMB, COL18A1, CAVIN2, HLA-DRA, CD247, GNG7, FPR1, MUC4, LGALS4, DERL3, HLA-DOB, COL5A1, MYLK, KLF4, CXCL3, SMIM22, CD72, CXCR5, SOX9, EHD2, FABP1, APOE, PRSS23, GJA4, RAMP3, ALOX5AP, IFI27, CEACAM6, CD93, KRT19, VWF, HLA-DQA1, SARAF, F2R, SRGN, MYH11, G0S2, ACP5, SLA, KRT18, EGFL7, CST7, NHERF2, AGT, CTSW, CTLA4, KLF5, CTSH, SPARC, ATP1B1, HLA-DMB, LGALS1, TYMP, TM4SF1, LYN, CD63, PHLDA2, CD68, VPREB3, CLDN7, IGLL5, PALLD, LAT2, PLAUR, HVCN1, TCL1A, ARHGAP24, FCRLA, AQP1, MFGE8, MXRA5, CAVIN3, S100A14, NFIB, PPP1R2, TNFRSF13C, CST3, FLT1, S100A6, FCER1G, CEBPD, ENG, BASP1, TNFRSF17, MCAM, IL1B, CREM, FKBP5, PSAP, CD40LG, CD74, MT-ND2, CCL3, MUC2, MDK, APOC1, C1QA, IGFBP7, LST1, RAC2, POU2AF1, PDK4, GNG11, SELENOP, ITK, LY9, FILIP1L, MXRA8, NID1, CD79B, RNF130, CYSTM1, OLFM4, ACTN4, GSN, BACH2, ITGB1, GSTP1, ANXA1, TYROBP, SULF1, LY86, SPINK4, BLK, THY1, F3, LAPTM5, LCK, SOCS1, MS4A6A, PDPN, LGALS3, MMP2, RORA, ZAP70, GMFG, EPAS1, SERPINF1, SEC11C, FN1, TPM1, GEM, CCDC80, CLEC14A, CSF1R, NFKBIA, SOX4, HEG1, SELENBP1, ADAMTS1, HLA-DQB1, CD5, FSTL1, PYCARD, FYN, ABRACL, MYO1B, ADAMDEC1, FGL2, NPDC1, MAP1B, PTGER4, IGFBP5, GNLY, HTRA1, ID3, NAMPT, SPOCK2, CCDC85B, TSPAN8, SLCO2A1, CCN1, MGP, PLPP1, HLA-DMA, ITGA1, NUPR1, ADAM15, CD22, ANXA5, IRF8, FCGR2A, IGFBP4, PCK1, LRP1, PDGFRA, MAFB, LHFPL6, S100P, MNDA, CYBA, ASAH1, REG1A, RNASE6, IL1RN, CSRP1, SAT1, REG4, CD36, SPINK1, TCF4, S1PR1, SOD2, GATA3, S100A10, SOD3, RAB13, COL1A1, SKAP1, MT1E, PTMS, ACKR1, CXCL8, COXFA4L2, PTPRB, TFF3, LUM, ID1, PDGFRB, IL32, CITED2, C1R, PIGR, PLA2G2A, OXNAD1, COL5A2, LDHB, GZMA, MT1M, MFAP4, KLF2, RAMP2, CD320, TNFAIP3

Column: Table_8.XLS-degstcell0_6-Unnamed_7
Genes (915): PMAIP1, FYN, FOXP3, TNFSF10, DNPH1, CARD16, SELL, IL6R, H2AZ1, CCNA2, S100A13, RPL19, GYG1, RPS4Y1, CYBA, TMEM176B, PIK3R1, RPL9, HLA-DRB5, ACTR3, STAT3, NPC2, KAT6B, GADD45A, PTTG1, LAIR2, DYNLL1, NFKBIE, TUBA1C, TPM3, ADAM19, GZMH, UBE2S, SAP18, CKS1B, CHST12, ABLIM1, RPL18A, EEF1A1, KLRD1, RNF167, FYB1, SIGLEC6, PCNA, CUL9, ATP6V0A2, F2R, MID1IP1, BNIP3L, HLA-DRA, TTC38, PAXX, RPL21, CEBPD, HOPX, HAVCR2, RPL34, HLA-B, STAM, PIK3IP1, CCR6, IL2RB, VSIR, FXYD5, SIRPG, FABP5, ZNF831, RPL37, TARS3, DUSP1, RSL1D1, RHOH, IL6ST, TP53BP2, REEP5, ARL6IP5, GALC, RPS4X, RPL32, SEC11A, NR4A3, PTP4A2, LAPTM5, PRMT9, TBX21, CCL4L2, TGFB1, MPG, TSPYL2, NUDT1, PTGER4, SRRT, NR3C1, ITM2A, HLA-E, SH3TC1, TUBB4B, INPP4B, MATK, CD84, H4C3, RPL36A, TPM4, ARF1, PGK1, LAYN, HLA-DMA, STK17B, BAG3, NUDT4, LGALS1, C12orf75, NUDT16, NACA, SMIM3, CDK1, PRDM1, IER2, ACTB, SCML1, NBN, HSPE1, WDR74, PLK1, PSME2, ATF3, NAMPT, S100A10, ISG20, CKS2, AOAH, PTGER2, FCER1G, MCM3, CTLA4, HSP90AA1, RAP1B, HSP90AB1, TPI1, NAB1, ARID5B, CD27, NKG7, PDE4D, CLU, APOBEC3G, NFKBIZ, MCTP2, CHI3L2, HSP90B1, MAFF, HMGB2, PLEK, MITF, TPSAB1, FGR, LEO1, MAML2, NPM1, CCT4, PGAM1, PSAP, MAPK1, GPR171, SPINT2, CD2, GIMAP7, ARMH1, BTN3A2, IDH2, TRABD2A, CD33, AP3M2, ZFP36L2, SQSTM1, RUNX3, SERINC5, KLRF1, ID2, DNAJB4, SDCBP, ADGRG1, GADD45B, FGFBP2, CD28, ITGB1, CD52, SCML4, HCST, PLAC8, NEU1, GPR183, LMO4, CENPF, UQCR11, SYTL3, HNRNPL, NSA2, CARHSP1, FOSL2, RAN, GPCPD1, TIMP3, SLC18A2, IL22, S100A6, SYPL1, KIR3DL1, CLEC2B, RTKN2, CHORDC1, SLC38A2, KRT81, DUSP10, CCL20, ZEB2, LAT, SMCO4, CD83, SLC25A5, RPL30, HPGD, RPL18, TMIGD2, TMEM167A, LTB, PLK2, ASAH1, ZC2HC1A, NCF1, CCNI, DUSP5, ODF2L, GADD45G, KRTCAP2, IGFBP7, FTL, EIF3H, HNRNPK, ZNF683, SAMSN1, USP36, YME1L1, TYMS, FOS, ARPC3, RPS2, CCL5, AREG, SIAH2, MCUB, NOP53, ACTG1, MARCKSL1, PHLDA1, CD40LG, CAP1, CD7, HSPA1B, TOP2A, EIF4A3, EEF1B2, EIF4A2, LYN, TAGAP, DNAJB1, ACTN1, GATA2, LPAR6, CCR4, H3C3, DEK, CCNH, AHSA1, EML4, ULBP2, CORO1A, RPL13, ITK, SLAMF1, FKBP11, BTLA, IL26, HS3ST1, RBPJ, DENND2D, H1-10, EOMES, SLC16A3, CD79B, CXCR3, SUB1, NFKB1, CACYBP, RPL37A, JCHAIN, CD44, DDIT3, HSPD1, UGP2, PDE3B, FCGR3A, PDCD4, TMEM123, ARG2, JAML, GPR18, MAP4, FCRL3, TCF7, DDX3X, GZMA, HLA-DQB1, MGAT4A, CD177, STOM, GBP2, IPCEF1, H2AZ2, RALGAPA1, ODC1, FCER1A, VIM, MS4A2, SRGAP3, RPL26, ACSL4, ZWINT, ZNF10, RNF130, LTC4S, NR4A2, AHNAK, TNFSF8, RNF138, TK1, ERN1, CRYBG1, IQGAP1, FAM3C, P2RX1, MAF, H3C2, CD3G, TPX2, CSF1, ABI3, SLAMF7, EMP3, RPL12, GZMK, TIGIT, HSPA1A, GNLY, SELENOT, GATA3, CD63, KIR2DL4, BST2, BRD2, CDCA8, ARHGAP18, PRF1, NFKBIA, ITGA1, MT2A, EVL, ICAM1, CST7, TUBA1A, SERTAD1, HDC, SYNE1, SRGN, CAPG, RPLP2, CALM3, JUN, RSRC2, HSPH1, RPL35A, RPL10A, RPL38, MLPH, ISCA1, KIFC1, PLAAT3, IL2RA, DNAJB9, LAPTM4A, HBP1, PSMB9, PKM, KRT1, RILPL2, PLAAT4, P2RY10, ALOX5, RPS3A, GABARAPL1, PTMS, ZFP36, DEDD2, RPS5, STMN1, ARRDC2, LIMS1, UBC, TAF4B, UBE2T, RBKS, COTL1, CLK1, LDLRAP1, LIMD2, CITED2, CCND2, C1orf21, HLA-DRB1, TXNIP, LDLRAD4, N4BP2L2, NSMCE1, RPS13, TOX, JMJD6, FBXO34, SELENOK, GPR25, ANKRD12, PECAM1, UBA52, RPL10, KIF22, RPL4, NDUFA3, TUBB2A, SASH3, VCAM1, CCNB1, HLA-DPB1, TPSB2, SH2D1B, ADGRG3, DUT, TNIP1, CENPM, GLIPR1, ANXA5, EPSTI1, RHOA, TMPO, CTSC, OASL, TUBA4A, LDHA, CNIH1, GLUL, CXCL13, RAB32, IFRD1, BCAS2, CXCR4, RIN3, PABPC1, RGS1, SPOCK2, LMO7, LYPD3, ANP32E, TYROBP, TRAT1, CST3, RPL5, MT-ND2, RPS23, DKK3, RPS18, TLK1, RNF19A, IL18, PTPN6, EOLA1, GLA, SMYD3, GSTP1, HLA-A, DUSP2, XCL2, CCNB2, FKBP4, RPS21, CPA3, MYL6, PTPN13, UCP2, HERPUD1, GALNT6, SAT1, CD38, FKBP1A, GNS, BTG2, CSRNP1, ASF1B, RSRP1, SYNGR2, H2AC11, LGALS3, HSPA6, THBS1, CXCR5, RPS28, CMTM8, CRTAM, ADAM10, LAT2, FUS, PELI1, MRPL10, SLC26A2, SLC7A5, TNIK, FBLN7, CHMP1B, SMDT1, LY6E, PTGS2, PTGS1, TENT5A, MAD2L1, RNASET2, BTG1, TUBB, PLIN2, CDKN3, CD9, DNAJA1, XCL1, FLT3LG, GSN, SET, CYCS, CXCR6, TPSD1, MAP3K8, MAGEH1, SPRY1, KLF6, ZNF331, SGK1, NR4A1, CLIC3, ALOX5AP, SAMD3, STK4, RPL7, ANXA1, BATF, YPEL5, TBC1D4, EEF2, BACE2, CBLB, SESN3, RPS10, TNFRSF18, NCR3, FOSB, HLA-C, LSP1, ITM2C, SOD1, MYCBP2, LEF1, CASP3, TNFRSF1B, RHBDD2, HSPA8, HSPB1, GPR65, IER5, GCC2, NCR1, IL12RB2, TLE1, ASPM, ANKRD28, NELL2, RPLP0, CMTM6, IL7R, GBP5, EGR1, SETD2, NUSAP1, ELMO1, CDKN1B, GIMAP4, IL32, CH25H, CELF2, TRA2B, ATP5ME, CD247, GALNT2, H2AX, TNFSF13B, RPS8, TSHZ2, TNFAIP8, SF1, LITAF, ISG20L2, CCR7, RGS2, TYMP, RPL14, LYAR, CNRIP1, FAS, SERPINH1, RACK1, ITGB2, TMA7, HSPA4, HLA-DPA1, PGM2L1, SEMA4D, PRDX1, CTSW, DUSP16, EZR, H3-3B, RPS15A, F5, TNFSF14, KDM6B, HNRNPA2B1, UBE2C, RPS9, CD70, MAOB, CAT, HMGB1, FTH1, RHOB, NFATC2, LTA, TUBA1B, UTS2, IKZF2, PHTF2, CFL1, RPS19, C12orf57, LMNA, HMGN2, CEMIP2, DTHD1, CD99, MAST4, H1-4, GZMB, MYH9, AAK1, SLC45A3, TSC22D3, TRAF3IP3, KLRC1, SLC4A7, AUTS2, CD96, RGS13, RGS16, FCMR, IFNG, RPLP1, SNAP23, YWHAQ, GFPT2, TNF, HLA-DQA2, CD69, MYO1E, CORO1B, PDCD1, TANK, CD8A, RPL39, ICA1, OST4, GK, SLC2A3, RPS14, ZBTB16, BTG3, GZMM, GTF2B, AKAP13, IL1R2, RPS26, PPP1CA, MCM5, TOX2, TNFSF9, CD8B, MXD1, FRMD4B, PTPN22, CASP1, STRAP, JUNB, KRT86, GAPDH, SMIM1, TIFA, NABP1, UHRF1, TMEM106C, LYST, LAG3, KLF2, CREM, PBXIP1, S1PR1, CXXC5, MZT2B, EIF3E, CLIC1, STARD3NL, CCL3, PMP22, CCR8, ANXA2, DDIT4, CDC42EP3, KIT, SYTL2, KLF3, RPS27, NDUFV2, TPT1, RPS27A, PLAUR, S100A11, SLC38A1, SMCHD1, RPL22, CCL4, RPL31, VPS37B, RPL11, BIRC3, ICOS, RPS25, ARL4C, RPL3, ETS1, ITGAE, GALM, LPXN, NDUFB1, SARAF, IFITM1, IFI27L2, MSN, DNAJA4, TSC22D1, CD3D, ADGRE5, CXCL2, FURIN, NAP1L4, PKMYT1, RPS3, SRSF7, RPL29, IFITM3, SMAP2, ACP5, LDHB, BTK, SMC2, CDC20, SMC4, CD82, RHOBTB3, PTGDR, PER1, IL33R, CAVIN2, CNOT6L, FAM177A1, NDFIP1, RANBP1, TNFRSF9, CD55, HLA-DQA1, BHLHE40, IL17A, CLSPN, DCXR, RHEX, TIMP1, TMEM243, SH2D1A, NFATC1, BIN2, PPP1R15A, POLR1F, RPL28, VWA5A, C1orf162, CDKN1A, MCL1, PIM2, DDX39A, APMAP, ENTPD1, SOCS3, RPL36, OSTF1, CLDND1, IL23R, IER3, SPON2, SLC9A9, FKBP5, GLRX, PFKFB3, CTSH, EIF1AY, RORA, ENC1, DOK2, IRF8, GPR15, LEPROTL1, CCL3L1, UBB, H1-3, H1-5, ANKRD55, FAAH2, PPP2R5C, MKI67, ANAPC11, CMC1, MRPL18, RASGRP2, FOXN2, PASK, PLPP1, AIF1, ANKRD37, PFN1, CKLF, BACH2, DAPK2, BIRC5, RPS12, SH3BGRL3, S100A4, TSPAN5, SLA2, CD160, ARHGEF6, CAPZB, NOSIP, DUSP4, OAZ1, LRRC8D, FBXO32, ARPC2, RPS6, ZC3H12A, RAD21, KLRG1, KLRB1, ENO1, PPP1R10, TESPA1, SC5D, TOB1, IFITM2, KLRC3, BBLN, GPRIN3, TNFRSF4, VAT1, ALG13, TMEM131L, LBH, DHFR, RPS29, CNST, ARHGAP9, HPGDS, TIAM1, RPL24, SATB1, MCM7, ZFAND2A, TMSB10, ID3, TXK, PARP8, SESN1, CD74, PTP4A1, SH2D2A, TNFAIP3, RPS27L, RGCC

Column: Table_9.XLS-Sheet1-T-cell_State_Marker_Gene
Genes (29): SNX9, THBS1, SLC16A3, LMNA, KLRB1, ZFP36, SPOCK2, NR3C1, PRNP, S100A11, FOXP1, GPR183, SESN3, SATB1, VIM, BTG1, CCR7, TNFRSF4, GLIPR1, GK, PLIN2, YIPF5, TIMP1, ABCG1, IL7R, AQP3, FTH1, PABPC1, CCR6

Column: Table_9.XLS-Sheet1-Unnamed_1
Genes (49): NOP53, TCF7, GIMAP5, KLF3, SESN3, MCUB, MYC, ARID5A, CCR7, RPL9, CD55, PLAC8, RPL30, RPL21, SARAF, CMTM8, RPS3A, LSR, RASGRP2, KLF2, SH3YL1, PGAP1, SLC2A3, MBP, SC5D, RPS12, RPS5, SOCS3, ANXA1, GPR183, RPS13, PTGER4, GIMAP7, PTGER2, EEF1A1, RPL3, EEF1B2, SNAPC1, PASK, SELL, BEX2, RPL10, PABPC1, AP3M2, PRXL2C, C1orf162, SPINT2, RNF125, LEF1

Column: Table_9.XLS-Sheet1-Unnamed_2
Genes (105): ZDBF2, KIAA0319L, MAL, LEF1, SC5D, RNF19A, INPP4B, TIAM1, PTGER4, TOX, SRGN, PGM2L1, CCR4, TIGIT, PDE7B, GEM, YPEL5, SESN1, GLIPR1, ZBTB10, FAAH2, GPR183, MAML2, CD200, FCMR, CH25H, ITK, CRYBG1, CORO1B, ZNF831, SATB1, IL6R, CITED2, CD5, SOCS1, PASK, PGAP1, THADA, CMSS1, ZCCHC12, SESN3, SERINC5, CCR7, PMCH, SH3TC1, PFKFB3, RILPL2, AP3M2, CXCL13, FBLN7, KLRB1, PTPN13, GNG4, SNX9, DDIT4, PABPC1, TCF7, WDR74, IL6ST, ARID5B, MAGEH1, TNFAIP8, LHFPL6, ANKRD12, TNFRSF4, ARID5A, CD28, SLC2A3, CD40LG, ZNF331, FAM177A1, SELL, CXCR5, IGFBP4, RNF130, CHN1, ARMH1, G0S2, CPM, NMB, ICOS, ICA1, BATF, TBC1D4, CD4, PRMT9, SCML1, TNFSF8, TNIK, TSHZ2, CTLA4, CREM, ALG13, HOOK2, FKBP5, ITM2A, CYSLTR1, PLIN2, TP53INP1, GPCPD1, NR3C1, TRIM8, AHI1, MAF, BEX2

Column: Table_9.XLS-Sheet1-Unnamed_3
Genes (99): CD70, TNFRSF4, MAGEH1, GPCPD1, ARID5B, PIM2, CRADD, ICAM2, STING1, RBKS, GEM, LEF1, F5, RGS1, CD27, NCOR2, PABIR3, BEX3, FRMD4B, PRDM1, CXCR6, CARD16, TIAM1, MAST4, TNFRSF9, RORA, PFKFB3, HOXB2, FCMR, CORO1B, S100A4, IL1R2, CTSC, CD28, ICA1, FOXP3, LAYN, TTN, LRRC32, ADTRP, HPGD, CCDC141, IL6R, ENTPD1, GCNT1, YPEL2, TIGIT, SETD7, CD7, GNG8, ANKRD12, BCL2L11, SESN3, GLRX, SLAMF1, LAIR2, SELL, LGMN, ZC2HC1A, SNX9, SOX4, CD177, ICOS, TRAF1, TNFRSF18, IL1R1, CCNG2, IKZF2, BATF, UGP2, ATP1B1, RTKN2, IL2RA, FAAH2, FOXP1, CCR6, WDR74, TNIK, TSPYL2, GBP5, PMCH, ZC3H12D, PKIA, FBLN7, DUSP10, FAM184A, CCR4, FAS, CTLA4, SAMHD1, THADA, CD4, NABP1, LTB, TBC1D4, IL6ST, SAMSN1, IPCEF1, CCR8

Column: Table_9.XLS-Sheet1-Unnamed_4
Genes (20): SH3BGRL3, CFL1, PFN1, S100A10, VIM, S100A11, RGS1, CRIP1, ACTG1, ACTB, CD52, GAPDH, COTL1, LGALS1, KLRB1, ALOX5AP, S100A6, S100A4, MYL6, CD99

Column: Table_9.XLS-Sheet1-Unnamed_5
Genes (49): ARL3, ANXA5, ADA, SMCO4, RBPJ, KLRB1, CXCR6, TMIGD2, RORA, PLIN2, CCNG2, CPNE7, AGPAT5, TMEM167A, COMMD8, DAPK2, CA2, IL4I1, FURIN, TSEN54, CCR6, S100A4, GYG1, ALOX5AP, ARHGAP18, LMO4, CEBPD, LGALS3, C1GALT1, SYTL2, ANKRD28, LDLRAD4, GNLY, CCL20, CTSH, GPR65, PDE4D, RBMS1, LPIN2, TNFSF13B, FKBP11, ZEB2, JAML, IL17A, CD52, PERP, CAPG, MGAT4A, GZMA

Column: Table_9.XLS-Sheet1-Unnamed_6
Genes (69): STMN1, ITM2C, CCL3L1, TUBA1B, H2AC14, H2AC11, CCL5, GZMA, UBE2C, H2AC12, RRM2, HLA-DPA1, GZMK, SH2D1A, HLA-DRB1, NUSAP1, LYST, LAG3, CENPE, H2AZ1, CCL4L2, CDKN2C, PTTG1, H1-2, PKMYT1, CDC20, HLA-DPB1, CENPF, CRIP1, H3C2, GZMH, MKI67, KIF14, H1-5, H1-3, HLA-DQA1, PKM, FABP5, CD74, ATAD5, HMGB2, PCNA, H2AC16, APOBEC3G, ENC1, TUBB, CD70, H1-4, VCAM1, NKG7, TYMS, DUSP4, TOP2A, HLA-DRA, PRRG4, SRRT, CCL4, MSC, H3C7, CCNA2, HLA-DQB1, ACTB, ASPM, H2AC13, KIF20B, IFNG, H2AC17, SMC4, CCL3

Column: Table_9.XLS-Sheet1-Unnamed_7
Genes (100): PRKAR1A, GATA3, ASB2, PKM, CTLA4, PTMS, CSGALNACT1, CD7, CARS1, SLC2A8, GTF3C1, CXCR6, KLRC1, SQLE, SYTL2, APLP2, CD82, KRT86, SNX9, PDE7B, PKIA, NAP1L4, MT2A, SYTL3, SOX4, GEM, PHLDA1, FKBP1A, HLA-DRB5, HLA-DRB1, HLA-DQA1, AKAP5, RALA, CHST12, ACP5, RAB27A, VCAM1, ATP8B4, CAPG, CREBZF, GOLIM4, ZBED2, S100A4, PGK1, CARD16, TIGIT, LAG3, LSP1, SLA2, SEC14L1, PLAAT4, PDE3B, PTPN22, DUSP4, SYNGR2, ZNF282, ALOX5AP, CD63, KIR2DL4, GRAMD1A, BATF, EID1, IL2RB, SAMSN1, AHI1, CD2, RGS2, ATP10D, TNFRSF18, GNG4, MYO7A, ITGAE, NELL2, KRT81, CD9, MTSS1, TNFRSF9, HAVCR2, HMOX1, CD3D, RBPJ, CXCL13, CAMK4, CTSW, SLC1A4, PRDX5, PRF1, CSF1, LAYN, PPM1G, IGFLR1, CTSD, ID2, ENTPD1, GPR65, MAST4, GNLY, GALNT2, GZMB, ETV1
